Gene lists read by software from the paper's tables and supplementary files (Rummagene). Names were converted to human gene symbols, whatever the organism studied; row order is not kept.

Genes (21): MUC12, MUC13, MUC5AC, MUC5B, MUC22, MUC7, MUC1, MUC8, MUC21, MUC3B, EMCN, MUC6, MUC2, MUC3A, MUC15, OVGP1, MUC19, MUC4, MUC16, MUC20, MUC17
Column: MI2023-8840594.pdf-1-Mucin_symbols

Paper: PMC10344637
